Paper: PMC12110685
Gene lists read by software from the paper's tables and supplementary files (Rummagene). Names were converted to human gene symbols, whatever the organism studied; row order is not kept.

Column: cancers-17-01623.nxml-Table_3-Genes
Genes (9): MMP3, PLG, MMP2, NGF, BDNF, MMP9, NGFR, SORT1, FURIN
